Gene lists read by software from the paper's tables and supplementary files (Rummagene). Names were converted to human gene symbols, whatever the organism studied; row order is not kept.

Genes (11): ADAMTS19, ARHGEF12, EGFR, FLNA, IGHMBP2, LTBP4, MYCBP2, PIK3CA, RB1, STAG2, TP53
Column: mmc1.docx-1-All_pre-transformation_ADC_samples_n_8_compared_with_TCGA-LUAD_n_567_samples

Paper: PMC11256618
